Gene lists read by software from the paper's tables and supplementary files (Rummagene). Names were converted to human gene symbols, whatever the organism studied; row order is not kept.

Genes (7): IL6 CCL2 GAPDH ICAM1 IL10 NOS3 HPSE
Column: fmolb-10-1223972.pdf-2-Target

Paper: PMC10354240
